Paper: PMC3349540
Gene lists read by software from the paper's tables and supplementary files (Rummagene). Names were converted to human gene symbols, whatever the organism studied; row order is not kept.

Column: 1471-2350-13-27.nxml--Gene_Symbol; 1471-2350-13-27-S1.DOCX-3-Unnamed_1
Caption: statistically significant difference in the allele frequency or in the genotype distribution of the **2**  Results of Case-control Genetic Association Analyses using Additive ModelP4HA2(AC096631.2)ADH7ALDH1A2(AL354747.12)(RP11-375 F2.1)SLC24A4YWHAZPMS1IPO7CACNA1HSV2BNRXN3ABCC4PRC1STK 39CDH 13
Genes (12): ABCC4, ADH7, ALDH1A2, CACNA1H, IPO7, NRXN3, P4HA2, PMS1, PRC1, SLC24A4, SV2B, YWHAZ
